Paper: PMC12032165
Source: Rummagene, which extracts columns of genes from supplementary tables. Genes are given as human symbols even where the study used another organism, and not in the table's order.

Column: 41420_2025_2487_MOESM2_ESM.docx-2-Gene
Genes (7): GAPDH, GLS, FDX1, RPS27, RPS24, DLAT, LIAS
